Gene lists read by software from the paper's tables and supplementary files (Rummagene). Names were converted to human gene symbols, whatever the organism studied; row order is not kept.

Genes (12): BZW1, DYNC2H1, FMN1, GPC5, ITGB5, LYPD6, OPCML, RORA, SERINC2, SNX29, UMPS, UNC5CL
Column: jcav10p3624.nxml--Gene
Caption: Using the dominant model, significant ESCC risk was observed for rs685**4**  Association analysis of 24 validated SNPs under dominant and recessive genetic modelOR (95%CI)SERINC2LYPD6BZW1UMPSITGB5UNC5CLDYNC2H1OPCMLGPC5FMN1RORASNX29

Paper: PMC6636302
